Paper: PMC9614059
Gene lists read by software from the paper's tables and supplementary files (Rummagene). Names were converted to human gene symbols, whatever the organism studied; row order is not kept.

Column: vbac076_supplementary_data.docx-0-Gene
Caption: **Supplementary data**  Click here for additional data file
Genes (60): A2M, ACAN, ALDH1B1, APOA1, APOA2, APOB, APOC3, APOD, APOE, ATL3, C4BPA, C7, CAST, CPNE3, CSPG4, CYBRD1, DDX1, DES, DHX9, DNAJC10, FGA, FGB, FGG, FLNB, GNB2, HP, HSPA4, IGFALS, IPO7, ITGA7, ITIH2, JCHAIN, KRT8, KTN1, LIMS1, LMNB1, MCAM, MYL9, NDRG1, NEXN, OXCT1, PCBD1, PDLIM1, PFKL, PLTP, PSMA7, QSOX1, SAA4, SLMAP, SND1, SPARCL1, SPON1, SYNM, TLN2, TMOD1, TUBB6, UBR4, UGDH, VASP, VTN
